Paper: PMC11484332
Source: Rummagene, which extracts columns of genes from supplementary tables. Genes are given as human symbols even where the study used another organism, and not in the table's order.

Column: 12964_2024_Article_1833.nxml-Table_2-Target_gene
Genes (17): ARID4B, ATF3, ATM, BLM, CKB, DEPTOR, ELOVL5, FOLH1, GPRC5A, KDM5B, MCL1, NKX3-1, NSD2, PLK1, PPARG, PTEN, SIRT5

Column: 12964_2024_Article_1833.nxml-Table_3-Target_gene
Genes (12): ACKR3, ARID1A, ASIC1, CXCR2, FGFR1, IL27, MAP4K4, MST1R, NEK6, SEPTIN5, TLR3, TUBB4A
